Paper: PMC9418311
Gene lists read by software from the paper's tables and supplementary files (Rummagene). Names were converted to human gene symbols, whatever the organism studied; row order is not kept.

Column: 41467_2022_32763_MOESM5_ESM.xlsx-DEGs-Unnamed_0; 41467_2022_32763_MOESM5_ESM.xlsx-DEGs-EnsemblGeneID; 41467_2022_32763_MOESM5_ESM.xlsx-DEGs-Name
Caption: in BRAT1−/− cells indicated that the basal expression of this gene was upregulated ~ **2**  Supplementary Data File 2
Genes (237): ABLIM1, ACAP2, ADAM9, ADGRG1, ADM, AK5, ALDH1L1, ALX4, ANKRD62, ANTXR2, APOL1, AREG, ARHGAP25, ARHGAP30, ARHGDIB, ATAD2, B3GALT9, BASP1, BGN, BHLHA15, BLTP3A, BRAT1, BRINP2, BTN3A2, BTN3A3, C1QTNF12, C1QTNF8, C1R, C6orf15, CA2, CACNA2D4, CATSPER1, CCL2, CCN2, CCSER2, CD163L1, CD2AP, CD70, CDHR1, CDKN2B, CEP55, CLU, CMBL, CNNM1, CORO2B, CSF2RA, CTNNAL1, CYFIP2, DAAM2, DCHS2, DCLRE1A, DCTN6, DDR2, DDX60L, DEF6, DHRS2, DNAH11, DNAJC18, DNAJC22, DRAM1, DRAXIN, DUSP9, EBI3, ELP3, EMP1, ENO3, ENOSF1, EPPK1, ERLIN2, ESM1, EXOC3L2, EXTL3, FGD5, FGF5, FHL2, FKBP5, FUT1, FYTTD1, GAGE10, GAGE2A, GLB1L3, GLP2R, GNG11, GPAM, GPC5, GRHL3, GSN, GTSF1, H3Y1, H4C4, H4C9, HEPHL1, HFE, HHIP, HLA-DPB1, HMBOX1, HOXC11, HTRA3, IGFBP5, IGFBP7, IKZF1, IL11, INPP5D, INTS9, IRX4, ITGA2, ITGA6, JAK3, JPH4, KIAA1549L, KIF11, KIF13B, KIF1A, KIF20B, KLF2, KLHL26, KLK6, KRT15, KRTAP2-3, LAMA1, LEPROTL1, LETM2, LFNG, LOXL2, LPAR1, LPXN, LRPPRC, LRRC71, MAP1A, MAST4, MEGF6, MIB1, MMP10, MSI1, MYADM, MYL10, MYL12A, MYL4, MYO7B, MYOM3, NACAD, NAV2, NECTIN4, NGFR, NID1, NLRP2, NOC3L, NOS1, NPFFR1, NPW, NRK, NTRK1, PAEP, PARD6G, PARP10, PARP3, PCDH7, PCDH8, PCDHA10, PCGF5, PDGFC, PEAR1, PLA2G4A, PLAT, PLCE1, PLEKHA2, PLK5, PLPP3, PRAG1, PTK2B, PTPN2, PTPN7, RASGEF1A, RDH13, RGS4, RUNX2, S100A6, SALL3, SARAF, SCARA3, SCN2A, SCX, SEMA3A, SERPINB7, SERPINE1, SERPINE2, SGK1, SH3TC2, SHE, SHOC1, SLC39A4, SMOC1, SNRPD1, SPATA31C2, SPOCD1, SPTB, SSC5D, SSTR5, STOM, SYNPO2L, SYT2, SYTL1, TAF11L11, TAF11L12, TESMIN, TFF1, TFRC, TGFA, TM2D2, TM7SF3, TMEM154, TMEM156, TNFAIP6, TNFRSF14, TRANK1, TRIM35, TSPAN11, TTC3, TUBA1A, TUBA4A, TXNIP, UNC13B, USP14, VAMP8, VAV1, VGF, VSTM1, WAPL, ZFP82, ZNF100, ZNF467, ZNF597, ZNF703, ZNF738, ZNF85, ZNF91, ZNF93

Column: 41467_2022_32763_MOESM6_ESM.xlsx-DEGs-Unnamed_0; 41467_2022_32763_MOESM6_ESM.xlsx-DEGs-EnsemblGeneID; 41467_2022_32763_MOESM6_ESM.xlsx-DEGs-Name
Caption: protein-coding genes and lncRNAs in BRAT1 patient LCLs, with 62% of DEGs upregulated and **3**  Supplementary Data File 3
Genes (34): ABCA3, AGAP1, ATP1B2, BTBD3, C8orf88, CCL22, CEP15, DGKG, DIP2C, FAM184A, FAM81A, FRMD4A, FRY, GAS7, GPAT2, GRIA3, HAVCR2, IL2RA, ITM2A, MB21D2, MNDA, MOCOS, NEUROG2, NRIP1, PBX4, PINLYP, PSMA8, RAB11FIP1, RASGRP2, RGS20, ROBO1, SPIRE1, SRGAP1, TANC2

Column: 41467_2022_32763_MOESM4_ESM.xlsx-msms-Gene_names
Caption: Recently, we identified a missense homozygous mutation in BRAT**1**  Supplementary Data File 1
Genes (409): ACAA2, ACTB, ACTN1, ACTN4, AEN, AHCY, AHNAK, ALDOA, ALDOB, ALYREF, ANLN, ANXA1, ANXA5, APOA1, ARF4, ARG1, ARHGDIA, ASS1, ATP5F1A, ATP5F1B, ATP5F1C, ATP5PO, AZGP1, BANF1, BLMH, BRAT1, BUD31, C11orf98, C19orf53, C1QBP, CA1, CACYBP, CAD, CALR, CANX, CAPZA1, CAPZB, CASP14, CAT, CAVIN1, CCDC152, CCT2, CCT4, CCT5, CCT8, CDC20, CDC42, CDK1, CDK5RAP1, CENATAC, CFAP20, CFL1, CGGBP1, CHCHD1, CHCHD3, CKM, CLIC1, CLTC, CNBP, CNN3, CORO1C, CPS1, CRYAB, CSNK1D, CSNK1E, CSNK1G1, CSNK1G3, CSRP1, CSTA, CSTB, CTSB, CYC1, DBN1, DCAF13, DCD, DDB1, DDX1, DDX47, DDX49, DDX5, DDX6, DERL1, DGKZ, DHRS2, DHX9, DIMT1, DNAJA1, DNAJC10, DSC1, DSG1, DSP, ECM1, EDIL3, EEF1B2, EEF1D, EEF1G, EEF2, EEIG2, EIF4A1, EIF6, ELOC, EMD, ENO1, ENO3, EZHIP, FADS2, FAF2, FASN, FAU, FGB, FHL1, FHL2, FHL3, FKBP3, FLNA, FLNB, FLNC, FLOT1, FSCN1, GANAB, GAPDH, GDI2, GIPC1, GNA12, GNAI2, GNG12, GPNMB, GRN, GSTP1, GTSE1, H4C1, HADHA, HAPLN1, HBA1, HMGB1, HMMR, HNRNPA2B1, HNRNPH1, HNRNPK, HNRNPM, HNRNPU, HP, HSD17B4, HSP90AA1, HSP90AB1, HSP90B1, HSPA5, HSPA8, HSPA9, HSPB1, HSPD1, HSPE1, IBA57, IMMT, IMPDH2, INTS11, INTS9, JUP, KIF22, KIF2A, KIF2C, KIFC1, KLF16, KPNB1, KPRP, KRT18, LAMB3, LAMC2, LAMP1, LDHA, LDHB, LGALS1, LGALS7, LIMA1, LMNA, LMNB1, MAGEA4, MAGEB2, MAGED2, MAP4, MATR3, MAZ, MB, MBP, MDH2, METTL17, MOGS, MPG, MPRIP, MRPL14, MRPL16, MRPL33, MRPS11, MRPS12, MRPS23, MRPS7, MSN, MTHFD1, MYH1, MYH3, MYH4, MYH9, MYL11, MYL6, MYO1B, NACA, NAP1L1, NCCRP1, NOL7, NONO, NOP16, NPM1, NSUN5, NUCLEOLIN, NUDT16L1, NUDT21, NUSAP1, OBSL1, P4HB, PABPC1, PARK7, PARP2, PCBP1, PCMT1, PDIA3, PDIA6, PDLIM7, PELO, PFN1, PGAM1, PHB1, PHB2, PHGDH, PIMREG, PIP, PKM, PLCD3, PLEC, PLK1, POLDIP3, PPIA, PPIB, PRC1, PRDX1, PRDX2, PRKDC, PRR11, PSMA6, PSMB5, PSMC4, PSRC1, PTBP1, PTRH1, RACK1, RAMAC, RAN, RANBP1, RBIS, RCC2, RECQL4, RNMT, RPL10, RPL10A, RPL11, RPL13, RPL14, RPL15, RPL17, RPL18, RPL18A, RPL19, RPL21, RPL22L1, RPL23, RPL23A, RPL24, RPL27, RPL27A, RPL28, RPL3, RPL30, RPL31, RPL32, RPL34, RPL35, RPL37A, RPL38, RPL39L, RPL4, RPL5, RPL6, RPL7A, RPL8, RPL9, RPLP1, RPLP2, RPN2, RPS11, RPS12, RPS13, RPS14, RPS15, RPS15A, RPS16, RPS17, RPS18, RPS19, RPS2, RPS20, RPS23, RPS24, RPS25, RPS27, RPS27L, RPS28, RPS29, RPS3, RPS3A, RPS4X, RPS5, RPS6, RPS7, RPS8, RPS9, RPUSD3, RPUSD4, RRP36, RTCB, RTN4, RTRAF, S100A8, S100A9, SBSN, SDHA, SDHB, SEC61A1, SELENOH, SEMG1, SENP2, SERBP1, SERPINH1, SFPQ, SGPL1, SIRT7, SLC16A1, SLC1A5, SLC25A10, SLC25A13, SLC25A3, SLC25A5, SLC25A6, SLC35E1, SLC3A2, SLIRP, SLX9, SNRPD3, SPECC1, SPTAN1, SPTBN1, SQSTM1, SRP9, SSR4, STIP1, STMN1, TAGLN2, TBCA, TCEANC2, TCP1, TECR, TF, TFB1M, TFRC, TGM1, TGM3, THAP11, THY1, THYN1, TKT, TMA16, TMEM33, TMOD3, TMTC3, TPI1, TPM1, TPM3, TRIM21, TRIM3, TRMT112, TSPYL5, TUBB, TUBB3, TUBB4B, TUBB6, TXN, UQCR10, UTP18, VCP, VDAC1, VDAC2, VIM, XPO1, XRCC5, XRCC6, YWHAE, YWHAZ, ZNF593, ZNF787, ZNHIT6, ZYX
